Paper: PMC12826965
Source: Rummagene, which extracts columns of genes from supplementary tables. Genes are given as human symbols even where the study used another organism, and not in the table's order.

Column: mmc1.docx-0-Unnamed_0
Genes (36): CCL1, CCL11, CCL13, CCL15, CCL17, CCL19, CCL2, CCL20, CCL21, CCL22, CCL23, CCL24, CCL25, CCL26, CCL27, CCL3, CCL7, CCL8, CX3CL1, CXCL1, CXCL10, CXCL11, CXCL12, CXCL13, CXCL16, CXCL2, CXCL5, CXCL6, CXCL9, IFNG, IL10, IL2, IL4, IL6, MIF, TNF

Column: mmc1.docx-1-Gene_name
Genes (14): CCL2, CCL20, CCL5, CXCL10, CXCL11, CXCL9, EEF1A1, IFNB1, IL17A, IL18, IL6, TLR4, TNF, TOP2A
